Paper: PMC9845377
Gene lists read by software from the paper's tables and supplementary files (Rummagene). Names were converted to human gene symbols, whatever the organism studied; row order is not kept.

Column: 41467_2023_35985_MOESM14_ESM.xlsx-Fig_3f-Unnamed_0; 41467_2023_35985_MOESM14_ESM.xlsx-Fig_6b-Unnamed_0; 41467_2023_35985_MOESM14_ESM.xlsx-Fig_S9g-Unnamed_0
Genes (8): CXCL12 SERPINE1 MMP12 MMP8 TNFRSF1B CXCL2 TNFSF12 IL10
